Paper: PMC11279552
Source: Rummagene, which extracts columns of genes from supplementary tables. Genes are given as human symbols even where the study used another organism, and not in the table's order.

Column: pharmaceuticals-17-00886.nxml-Table_1-Ligand_3
Genes (8): RPL21, RPL22, RPL23, RPL24, RPL26, RPL27, RPL28, RPL29

Column: pharmaceuticals-17-00886.nxml-Table_1-Unnamed_9
Genes (8): RPL32, RPL34, RPL35, RPL36, RPL37, RPL38, RPL39, UBA52
